Source: Rummagene, which extracts columns of genes from supplementary tables. Genes are given as human symbols even where the study used another organism, and not in the table's order.

Genes (15): SLC6A11, SLC6A12, SLC6A13, SLC6A14, SLC6A16, SLC6A17, SLC6A18, SLC6A19, SLC6A20, SLC6A3, SLC6A4, SLC6A6, SLC6A7, SLC6A8, SLC6A9
Column: ijms-24-03788.nxml--Transporter_Group
Caption: four branches: GABA (γ-aminobutyric acid), monoamine, neurotransmitter amino acid, and nutrient amino acid transporters (**Table 1**)  SLC6 family transporters are divided into four groups. The table presents transporter gene names and main substrates. SLC6A10 is known as a pseudogene [11,13,19,20]SLC6A1TauTCT-1CT-2GAT-3BGT-1GAT-2SLC6A2DATSERTSLC6A5PROTGLYT-1ATB0,+SLC6A15NTT5NTT4B0AT3B0AT1SIT1

Genes (15): CD5L, CTF1, SIT1, SLC6A1, SLC6A11, SLC6A12, SLC6A13, SLC6A15, SLC6A16, SLC6A17, SLC6A2, SLC6A3, SLC6A4, SLC6A5, SLC6A7
Column: ijms-24-03788.nxml--Human_Gene_Name

Paper: PMC9964810
